Paper: PMC11493893 (part 2 of 2)
Source: Rummagene, which extracts columns of genes from supplementary tables. Genes are given as human symbols even where the study used another organism, and not in the table's order.

Column: 40643_2024_815_MOESM1_ESM.xlsx-Sheet1-The_number_of_727_targets_from_SEA_STP
Genes (727): HPSE, KDM2A, HDAC8, TSPO, GLI1, KDM4D, HTR6, FCER2, MMP9, ESRRG, PTGER4, NGFR, TNKS, NR1H3, NEU3, APH1B, GRM2, HDAC1, RARA, HRAS, ESR2, PPARA, PDE4D, RARG, FDFT1, SYK, CASP1, HTR3A, NAMPT, TOP2A, KDM4C, NFE2L2, SIRT1, CCR8, CAMK2B, MIF, HCAR2, TBXAS1, MMP2, TTR, LNPEP, F2, IGFBP3, HDAC4, CPA1, FUT4, CFD, ADRA2A, GNRHR, GAPDH, F10, CA4, SRD5A1, ABCG2, SRD5A2, FAAH, CTSG, ADCY5, HTR2C, PPARD, CSNK1A1, KDR, FEN1, CD38, PTGIR, ST3GAL3, IL6, CDC25C, KMO, CDK1, HDAC9, EPHA8, GRIK5, KCNMA1, GSTA2, AOC3, MAP2K1, FPGS, CAPN2, DNM1, IGFBP6, NOS3, CYP2D6, CA14, FASN, HSD17B3, ALOX15, TAAR1, ADAM12, EPHX1, PGR, SLC19A1, ITGA2B, PEPD, FLT3, NUAK1, PIM1, FABP1, CYP1A2, ACHE, HTR1B, EGLN3, CASP7, CHIA, CYP11B1, PLA2G10, IGFBP4, CYP2C9, PTPRF, SSTR4, PLA2G7, PSENEN, GRM6, KLK2, TNKS2, CALM1, CES1, SNCA, EGFR, GUSB, CSNK2A1, PARP10, DPP7, ADRA2C, PSMB2, AHR, CTSL, PAM, ICMT, P4HTM, XDH, IGFBP2, PTPN22, ADORA3, SI, RXRG, GSTK1, IDO1, SMARCA2, ADORA1, ADRB2, CACNA2D1, CHRNB2, ADRB1, AKR1C3, GRIK2, MAPK1, SSTR3, FGR, CES2, CBR1, SPSB2, HDAC3, NOX1, NR0B2, CTSK, FTO, SLC18A3, SELP, CYP11B2, PRKD1, CXCL8, GABRA1, CCKBR, ABCC9, FYN, SLC22A6, TACR1, APEX1, CA7, MGAM, SQLE, ABCC1, SLC5A4, TNNT2, FFAR1, CAMKK2, SLC6A3, KIF11, HAO1, PTGDR, CA5B, CPA3, MTNR1B, DGAT1, PRKCG, SELE, G6PD, PDE5A, NR4A1, AMY1A, PSMB5, CCKAR, HTR2A, ITGAV, MAOA, GABBR1, FKBP1A, PTPRC, RELA, FGFR1, DPP4, COMT, PTGER2, CMA1, GRM7, GABRA6, AURKB, MAOB, FABP4, SLC47A2, NOS2, FAP, SELL, PTPN2, LYN, ALB, SERPINA6, SLC15A1, EPHA3, GABRA5, MTNR1A, LGALS4, MAP3K7, CYP26A1, LYPLA2, ITGA2, PRKCE, NEK6, CNOT7, GRM3, DHODH, GRM5, RBP4, HPRT1, DRD4, CD81, HDAC11, CA1, ELANE, DNMT1, STS, ERAP2, KDM4A, CTSV, RXRA, CPB1, ATP1A1, ESRRB, CAPN1, CHRM2, ADRA1A, TRPM8, CISD1, CHRNA3, STK3, EP300, NPY5R, PTPA, KAT2B, IL6ST, NPC1L1, FOLR1, DRD3, YWHAG, SLC6A12, HSPA5, HSP90AA1, DRD2, SIGMAR1, SLC47A1, PRKCH, ALOX12, CYP2C19, ENPEP, CDK5R1, KCNN4, EPHA4, GRM8, GBA1, ESR1, CBX7, FURIN, AKR1C1, SLC5A2, CFTR, PTGFR, SIRT3, IL2, FABP5, ADRA2B, KDM2B, F12, LDHB, RNPEP, HRH2, PIM3, KCNA5, IMPDH1, MCL1, PLAT, PARP2, CYP1B1, HRH4, CCNA2, GHSR, NAE1, PON1, AVPR2, METAP1, KDM5B, TERT, RASGRP1, KCNA3, PARP15, GSK3B, NLRP3, HSD17B2, CCNT1, DUSP3, RARB, CPB2, HTR4, PPIA, VEGFA, GSTM1, GABBR2, CHRM3, JUN, CTSS, CDC25B, FGF1, PLA2G4A, GRK6, CYP26B1, GPR55, PRKAB1, PPARG, HMGCR, PTPRS, ADRA1B, IGFBP1, BRS3, NOS1, EDNRB, TLR9, NMUR2, LGALS8, PDE6A, S1PR1, PHLPP2, SLC6A11, HSD11B2, ESRRA, APP, KDM5A, ACP1, PGD, CNR1, LGMN, TYR, PIK3R1, POLB, SLC16A1, CLK1, SLC28A3, CYP1A1, TNNI3, KDM1A, LTB4R, PLG, PTGS2, LYPLA1, HDAC6, PTPN11, PNMT, RORA, DRD5, SLC25A20, ALOX15B, TPMT, GABRA3, TGM2, NR1H2, PRSS1, EPHB1, SLC16A3, EPHX2, MMP14, EPHB3, PREP, TH, CHRNA7, HRH3, THRB, PLAU, BRAF, VDR, NEK2, MAPT, CA6, RXRB, MAPK8, HDAC7, BHMT, PLAA, KLK3, CSNK2A2, ODC1, REN, QDPR, KDM6B, SIRT2, SSTR5, GRIK3, MMP10, CA3, FGF2, GPR18, EPHA7, HPGD, HLA-A, SHH, HRH1, CDC25A, SLC22A2, KLK1, SRC, UTS2R, SLC1A2, UPP1, PDE4B, TUBB1, AVPR1A, SLC9A1, ADK, CDK9, HTR1E, ITGB3, GFPT1, DAPK1, KYAT3, ALOX5, PKN1, HIF1A, ENPP2, DDO, NR1I3, GABRB3, PRKCB, PHF8, HSD17B1, PYGB, LGALS3, AKR1A1, HSP90B1, CHRNA4, AMPD2, SLC6A13, GRIA1, SMO, TRPV1, GRB2, APH1A, SLC22A12, CNR2, AKR1B10, PYGM, OPRL1, EPHA1, DYRK1B, SSTR1, GRM1, FLT1, MMP12, RPS6KA3, GPR35, CHRM1, ACVRL1, CASR, NQO2, BMP1, S1PR2, BBOX1, OXER1, EZR, SHBG, UGT2B7, GSTP1, CASP6, CYP51A1, PLA2G5, MMP13, GART, CTBP2, AKT1, MAPK14, CCR5, GRM4, CCR9, F13A1, QPCTL, GRIA4, FNTA, LGALS7, AKR1B1, ST6GAL1, MGLL, HTR7, CDK5, FABP3, GCGR, MME, HCK, GABRB2, GSTA1, GPBAR1, ACLY, ERN1, TAS2R31, NCSTN, AKR1C2, PTK2, CYP24A1, PGF, PTPRA, SLC5A1, PDGFRA, GRIK1, LAP3, CPT1B, AADAT, CTSB, BAD, GLI2, ANPEP, SCN5A, PCSK7, ADRB3, PTGER3, CA5A, PTGS1, OPRK1, CCR4, CA9, SERPINE1, SLC10A2, MMP16, CCR2, DYRK1A, CTSD, CYP19A1, HTT, CDC45, SCN9A, F3, PRKCD, ALK, ACACB, GABRG2, CTRC, ABCB11, PDGFRB, ADORA2A, ATP12A, PTGER1, KYNU, INSR, CA13, ACE2, CPN1, EGLN1, HTR5A, AKR1C4, ALPG, GAA, DAO, CYP3A4, CYP2A6, TLR4, ITGA4, DRD1, ARG1, HTR1D, MMP1, SLC7A5, CREBBP, CYP17A1, STAT1, CASP3, DBH, ADORA2B, AXL, DLG4, GABRA2, CA2, PIK3CG, AR, KDM3A, GSR, EPHB2, MT-ND4, TNNC1, SSTR2, DHFR, ATIC, ITGB1, CLK4, CDK6, ABL1, PTAFR, KDM4E, PTGES, HSD11B1, SLC6A2, CASP8, SLCO1B1, EPHA2, TACR2, ITGB7, KDM5C, PLA2G1B, TBXA2R, LIPA, PYGL, NR3C2, FUCA1, TOP1, MPG, FBP1, OPRD1, MET, TDO2, FNTB, PLEC, PTPN6, EPHA6, HNF4A, ALDH2, BACE1, XIAP, ECE1, HSPA1A, CDK8, PTPN1, PARP1, MMP7, EPHA5, HDAC5, MYLK, CXCR1, CTSA, ABAT, POLA1, MMP3, SLC6A4, MAPK9, PSEN1, LCK, PIP5K1C, IGF1R, HCAR3, GNPAT, PRKCA, NR1H4, HSD17B14, SGK1, HTR2B, HDAC2, ACE, FFAR4, JAK3, CHRNB4, CYSLTR1, SLC6A1, PFKFB3, BCL2A1, NR3C1, ABCB1, CLK2, CPT1A, MPO, MAG, TYMS, PRKACA, PDK1, PSEN2, GCLC, IGFBP5, CHEK1, GLRA1, CSK, ALPL, GPR84, PNP, AKT2, SLC1A1, PLA2G2A, NAAA, STAT3, EDNRA, MMP8, GDA, TDP1, TRPA1, FOLR2, IMPDH2, FOLH1, KIF20A, WEE1, PSMB1, CA12, PRKDC, THRA, NOX4, BCHE, FUT7, GABRR1, HTR1A, SLC46A1, LDHA, GRIA2, LTA4H, OPRM1, GLO1, PIN1, PTGDR2

Column: 40643_2024_815_MOESM1_ESM.xlsx-Sheet1-The_number_of_789_hypertension-related_targets
Genes (635): HTR1B, HLA-DRB1, IL10, SERPINA6, CNR1, TRIM32, IRF5, SLC9A3, SCNN1A, GJB2, ATP2A2, IQCB1, CFI, PTK2, MUC1, PRKACA, RAC1, KCNQ1, TSC2, RPL5, PGF, EPOR, INF2, ENPEP, CRH, AGER, DZIP1L, CMA1, WNK4, DLL4, SMAD3, AQP2, IFT140, GLA, BBS1, DOCK6, PIGM, CAPNS1, PLIN1, EDNRB, BMP4, MYH9, FASLG, HBB, DRD2, LIMK1, CYP2C9, FTO, ABCB4, CDKN2A, HNF1B, EDN3, CTSD, IL4, FN1, NOX4, NPHP3, CELA2A, PIEZO2, IFT74, AGT, EPHX2, PRKAG2, PF4, CHRM2, TAC1, GSTM1, ATG9B, MYH11, DNAH8, BBS2, CBS, APOA1, GBA1, APLN, IFT172, BDNF, ADM, PRCP, SLC17A5, KNG1, ABCC9, THPO, ERAP1, XDH, ADRA1B, CA2, VCAM1, KLHL3, ATM, DDAH2, F5, IFT27, MDM2, AGTR2, KCNJ11, RBP4, NOTCH1, MAX, SLC8A1, CYP17A1, BMP6, CALCR, COL4A1, G6PC3, ADRA1A, STK39, SDHB, KDR, NOD2, CASP3, ATP2B1, ADD3, ACSM3, IL6, MMP1, GOSR2, CRP, UTS2, PTHLH, MPL, LPA, DGUOK, STAT3, VHL, MYLK, INSR, SIRT1, ANGPT2, PPARGC1A, HTR1A, RET, DDC, SFTPC, BSND, LPL, ESR1, CEP290, OFD1, PDE4A, GTF2I, CDKAL1, SLC12A1, COL1A1, CCN2, PTGER2, IL1A, ATP1B1, GATA4, GRK2, SERPINA1, BBS4, CD46, NPY1R, NF1, HLA-B, ADRB3, JUN, RGS2, SCNN1G, HP, NPR2, CAPN10, MYH14, TMEM127, ADORA2A, CYP11B1, NSD1, PTH, ROCK2, PKD2, VIPR1, MC4R, AKT1, AGTR1, PTGIS, GGT1, BMP7, TLR4, CACNA2D1, ARHGAP42, FLT1, BMPR1B, PDE11A, CYBA, ACE2, APLNR, CXCL12, SLC2A4, TET2, MET, MAPK1, TP53, EPAS1, SEC61A1, CD36, IL18, HSD11B1, ADCY10, ELANE, MEX3C, TBX20, NPHP1, SRC, SELP, BBS9, NCF1, NPY, CHRM1, GUCY1B1, CTC1, EDN2, ATP2B3, MME, MGP, SUCNR1, ARMC5, CLCNKB, B2M, USP8, CDKN2B, PTGER4, DGKE, IGF1, SULT1A3, MAOB, TH, F2, INS, SELL, TNXB, KLK1, TGFB1, TNFRSF1B, CYP11B2, BMP2, HNF1A, LCAT, BMPR1A, GSR, NPR1, CDC42, EPHX1, TBX5, AIP, MMP9, ALOX12, MT-ND1, ANGPT1, VIPR2, NAMPT, PDE5A, COQ7, VIP, COX5A, GJA5, CFB, TPH1, F12, MKKS, TRPC3, VEGFA, HMOX1, MYBPC3, TGFB3, RETN, ADORA3, LMNA, KLKB1, GUCY2D, WNK1, GSTT1, MMP2, KCNJ5, PMS2, APOB, GNB3, BIRC5, NISCH, MYOC, KL, REN, PDE4D, COL3A1, CHRM5, SHBG, AQP1, EDNRA, TGFA, TNNT2, CPS1, KCNA5, HBG2, BSCL2, RBPJ, LOX, KCNJ1, EIF2AK4, ALMS1, ACVRL1, EDN1, GPT, SOX17, CHRM3, CFHR5, KIF1B, CACNA1C, PTGDS, TBXA2R, SDHD, ATXN2, PTPN11, HIF1A, CORIN, KCNMB1, ADD1, ECE1, SARS2, ACVR2A, DBH, CHRNA2, DYRK1B, SFTPB, CCL2, LGALS3, BBS7, KRT18, ALOX5AP, KCNIP1, ICAM1, CFTR, SMAD2, JAG1, CYBB, ITGAM, ADRA1D, FGF23, CAT, NPPB, ADA2, CC2D2A, HYDIN, ELN, SMAD9, FGB, APOL1, CETP, FGFR1, AHSP, NLRP3, EGF, PAPPA, MEN1, MEF2A, SCNN1B, CASR, GATA6, UMOD, ALB, GCH1, CLCN2, IFT56, THBD, GANAB, ULK4, CA1, CALCA, FLNA, ENPP1, NPPA, MTX2, MMACHC, LARS2, KCNK3, ARL6, TUG1, MYH7, SGCB, COL4A4, TAC3, LEP, TGFB2, HSD11B2, NAF1, PTGER3, ARNT, TNFRSF11B, SDCCAG8, CLCNKA, BBS10, ABCA3, SMAD4, SLC6A4, BRAF, DPP4, CACNA1B, RGS5, OXT, MAP3K5, CA4, APOE, TGFBR2, SMARCAL1, MKS1, HTRA1, HGF, GHRL, LYZ, PKD1, LIPC, ADORA1, PRKG1, CYP3A4, SLC6A2, PNMT, CALR, DNAJB11, ADIPOQ, XPNPEP3, GCGR, ADRA2C, NOTCH3, PAX2, TEK, FGA, INPPL1, WRN, NFU1, NR1H4, MMEL1, TNNI3, GDF2, BBS12, ACE, PTGIR, AR, GCG, RPGRIP1L, ALOX5, LCN2, COMT, CX3CR1, SLC18A2, ADORA2B, IGFBP3, CFHR3, APELA, PTGFR, MOV10, ENG, SH2B3, ADAMTS13, F8, GUCY1A1, NFATC2, TRPC6, PPARA, CDCA3, CAST, IBA57, RENBP, ACTC1, PTPN1, CAV1, YY1AP1, MDH2, ADRB2, HSPA4, MTHFR, GIMAP1-GIMAP5, HMGCR, ALDH1A2, FGF2, NEDD4L, NR3C2, TMEM67, GRK4, STN1, FH, SLC25A11, FBN1, TGFBR1, TBX4, ATP5F1A, TTR, AKR1B1, ABCC6, CXCL8, HTR2B, CTNNB1, PLAT, TACR1, GTF2IRD2, DARS2, PPBP, IGF2, BBS5, TIMP1, CACNA1G, CTLA4, GNAS, SELE, TTN, CTBP1, ANXA5, AOC3, NPHS2, CYP3A5, HSP90AA1, CYP21A2, BMPR2, ADRA2B, SPP1, CFH, JAK2, NTS, HFE, IRS1, TNF, TTC8, IFNG, SLC9A1, PPARG, PDE3A, ATP13A3, LEPR, POMC, PRL, CEP19, ELP1, CPOX, EGFR, ATP6AP2, C3, AVP, AFP, BBIP1, NFKB1, BOLA3, FOXF1, F3, SDHC, TERT, BDKRB2, NKX2-5, SST, VDR, OLR1, NOS3, GIMAP5, SLC12A3, PLA2G7, CACNA1H, GCK, VWF, MYH6, KRT8, MPO, PTX3, STOX1, PXDN, NR3C1, PKHD1, SMS, ATP1A4, PIK3CG, DNMT3A, STAT1, IAPP, COL1A2, ACTA2, CACNA1D, CFAP418, SGK1, FGF5, NOS2, HTR2A, DNPEP, KIT, DYNLT1, SOD2, CITED2, NPHS1, PTEN, LDLR, DDAH1, CUL3, ATP1A1, NAGLU, SDHA, RHOA, APOH, PTGS2, P2RX3, SMAD1, CHRM4, ABCC8, CST3, ARHGAP31, IGFBP1, PON1, EPO, ALDH2, SERPINC1, NPR3, HTR3A, DIPK1A, COL4A5, RNLS, ROCK1, G6PC1, TCF7L2, APOA2, PECAM1, CYP2D6, SERPINE1, CHGA, KCNA3, NPHP4, IL17A, NOS1, PBX1, ADRB1, SOD1, SMAD6, MMP3, COMMD5, PRKAR1A, CYP1A1, PLG, IL1B, ADD2, HMBS, DRD1, CCR5

Column: 40643_2024_815_MOESM1_ESM.xlsx-Sheet1-The_number_of_153_targets_between_two_databases_SEA_STP_and_hypertension-related_targets
Genes (153): KLK1, AKT1, MMP3, PON1, ADRA2B, FGFR1, KCNA3, GSR, MET, CYP11B2, SELL, MMP2, PIK3CG, COMT, ENPEP, CFTR, DRD1, AR, LGALS3, PTGIR, SLC6A2, ADRB3, VEGFA, SERPINA6, PPARA, TERT, STAT3, ADORA3, SIRT1, SELE, TTR, PPARG, NLRP3, HTR1A, EPHX1, VDR, MMP9, HIF1A, AOC3, CASR, ADRA2C, NR3C2, MYLK, DBH, PLG, HTR2B, ESR1, PTPN11, KCNA5, GCGR, FLT1, PLA2G7, CYP1A1, HTR3A, IGFBP1, STAT1, PTGFR, MME, ATP1A1, CACNA2D1, SHBG, NOS1, NR3C1, CYP17A1, F12, PTPN1, ADORA1, PTGER2, TH, NAMPT, SLC9A1, XDH, HSD11B2, TNNI3, IGFBP3, CXCL8, HMGCR, ABCC9, PRKACA, IL6, TLR4, CA2, ADORA2B, NOS2, PNMT, SELP, PDE5A, ELANE, CTSD, PLAT, FTO, BRAF, SERPINE1, DYRK1B, ADRB2, F3, RBP4, PTGER4, CCR5, MMP1, CHRM3, SGK1, ECE1, ALOX5, TNNT2, INSR, SRC, ADRB1, ALOX12, CASP3, F2, NR1H4, AKR1B1, PDE4D, CYP2C9, GSTM1, EPHX2, EGFR, ACE, HSD11B1, EDNRB, PTGER3, HTR1B, CYP3A4, CMA1, REN, HTR2A, KDR, CHRM2, EDNRA, TBXA2R, ADRA1A, JUN, ACE2, ALB, CYP2D6, TACR1, SLC6A4, CYP11B1, NOX4, ADORA2A, MAPK1, NOS3, FGF2, HSP90AA1, MPO, DPP4, CHRM1, ACVRL1, PGF, ADRA1B, ALDH2, PTGS2

Column: 40643_2024_815_MOESM1_ESM.xlsx-Sheet1-The_number_of_223_targets_of_gut_microbiota
Genes (215): SFN, MAPK14, CHAC1, HDAC7, CLDN4, HPGD, PPARG, IL12B, UPK3B, HCAR3, DCLK1, CXCL10, DEFB1, CD44, TJP2, CCR6, PRKCZ, SLITRK6, RNF144B, CXCL1, ALG12, HCAR2, B4GALT1, SORBS2, CXCL8, FLNA, DAPK3, IL5, RHEB, SMURF2, IRS1, SLC19A3, CXCR2, CYP7A1, GHRL, RAC1, IL22RA2, IL12A, IL10, GJC1, TJP1, MYC, HDAC8, CYP3A4, HDAC4, GPX3, CYP2D6, FOXP3, REG3G, DEFB4A, LCN2, GLP1R, SOD1, HDAC11, TLR6, MGAT4B, CCL2, DDC, VAMP5, HDAC2, IL22RA1, LYZ, CDKN1A, SERINC2, CXCR3, SOCS5, NFE2L2, CLDN7, TGFB1, FOS, JUN, PEMT, MAPK8, CCND1, MCCC1, SLC17A4, LEP, LBP, RELA, XCL1, DUSP18, NLRP6, FADS3, NQO1, IL22, AKT1, TJP3, IL18, CHGA, SLC26A3, CXCL5, DUSP3, CYP3A5, MUC2, SLC19A2, IGFBP6, BCL10, ABCC4, DUOX2, HMOX1, HERC5, MAPK1, FFAR3, ADRA2A, TOLLIP, IL24, BCL2, MGAT3, IL6, ADRA2B, G6PD, AURKAIP1, CORO1B, GNMT, THEM6, CX3CL1, TCF7L2, SLC5A8, CASP3, TPH1, TLR2, TLR4, IL4, NFKB1, AHR, FFAR2, CCL3, SIGIRR, SLC9A3, LGR5, GPBAR1, PIK3CA, IL17A, CCL25, CYP1A1, NR1H4, MAPK3, PAK1, IKBKE, SSTR1, MTOR, KITLG, CXCL6, CCNB3, SLC40A1, DUSP1, ST6GAL1, DNPH1, RORA, MUC1, SLC22A6, ASPM, IL1A, CD14, CCL16, DUSP10, CCL4, ONECUT2, CLDN3, IFNG, FABP2, DPP7, CLDN14, IL4R, CYP1A2, CXCR6, TNF, IFNL3, C5AR1, CCL20, TLR9, IL1B, PIK3CD, IL2, ANXA10, SSTR3, TGFBR1, BLVRB, PLIN2, CLDN1, OCLN, PIK3CB, ANGPTL4, TLR5, CD163, CGN, CLGN, PDCD6IP, PTGS2, ADRB2, TLR3, CTSD, SESN3, SMN1, F11R, HDAC3, CAT, GCLC, GSK3B, HDAC1, FKBP2, SULT2A1, DUSP22, EGFR, PGP, VDR, MGAM2, HDAC9, NOX1, HDAC5, MGAT4A, ALPI, BAX, TP53, CDK6

Column: 40643_2024_815_MOESM1_ESM.xlsx-Sheet1-The_number_of_18_core_targets
Genes (18): CXCL8, CTSD, EGFR, ADRB2, TLR4, CYP1A1, IL6, PTGS2, VDR, CYP3A4, JUN, CASP3, MAPK1, PPARG, CYP2D6, NR1H4, AKT1, ADRA2B
